Gene lists read by software from the paper's tables and supplementary files (Rummagene). Names were converted to human gene symbols, whatever the organism studied; row order is not kept.

Genes (15): TP53, SF3B1, ASXL1, RUNX1, TET2, IDH2, SRSF2, KRAS, U2AF1, JAK2, EZH2, IDH1, CBL, DNMT3A, NRAS
Column: mmc1.docx-0-Genes
Caption: Supplementary material

Paper: PMC6013781
